Paper: PMC5372479
Source: Rummagene, which extracts columns of genes from supplementary tables. Genes are given as human symbols even where the study used another organism, and not in the table's order.

Column: eujmi-07-037.nxml--Unnamed_3
Caption: **Supplementary Table S1**  Data on eight patients (P) and eight controls (C) included in the studyC1C2C3C4C5C6C7C8
Genes (6): C2, C7, C6, C5, C4A, C3
